Paper: PMC10232477
Source: Rummagene, which extracts columns of genes from supplementary tables. Genes are given as human symbols even where the study used another organism, and not in the table's order.

Column: 41467_2023_38841_MOESM4_ESM.xlsx-Immune_target_library-Gene; 41467_2023_38841_MOESM6_ESM.xlsx-Kras_Lung_gene_summary-id; 41467_2023_38841_MOESM6_ESM.xlsx-Braf_Lung_gene_summary-id; 41467_2023_38841_MOESM6_ESM.xlsx-Braf_Lung_count_normalized-Gene
Caption: number alteration (CNA) is associated with altered immune cytolytic activity across 8709 tumors from **1**  Supplementary Data 1
Genes (568): A2M ABCB6 ABCD2 ABI3 ACBD6 ACKR5 ACP5 ACRBP ACTR3B ACVR2B ADAM2 ADAMDEC1 ADAP2 ADGRA3 ADGRE1 ADGRV1 ADORA2A ADORA3 AGBL5 AIF1 AIM2 AKAP1 ALOX12B ALOX15B ALPK2 AMPD1 ANO2 AP1M2 APBB1IP APOC1 APOL2 APOL6 ARHGEF6 ARID2 ARID5B ARL11 ARRB2 ARRDC5 ARVCF ASB2 ASCC3 ASGR2 ASXL1 ATP6V1E1 ATP8B4 AXIN2 BATF2 BATF3 BCL2A1 BCL2L13 BCOR BID BIRC3 BLK BNIP3 BPHL BTK C1QA C1QB C1QC C1R C1RL C1S C3 C3AR1 C5AR1 CACNA2D2 CALHM6 CAMK4 CARD9 CARMIL2 CASKIN1 CASP1 CASP4 CCDC28A CCDC69 CCL19 CCL2 CCL22 CCL3 CCL8 CCNC CCR1 CCR2 CCR3 CCR4 CCR5 CCR8 CCRL2 CD14 CD163 CD163L1 CD180 CD19 CD209 CD27 CD274 CD300C CD300LB CD300LF CD33 CD38 CD4 CD40 CD68 CD69 CD70 CD72 CD74 CD79A CD79B CD80 CD86 CD9 CDC27 CDCP1 CECR2 CELF2 CERKL CHD4 CIBAR2 CIC CIITA CISH CKB CLEC10A CLEC12A CLEC12B CLEC1A CLEC2D CLEC3B CLEC4A CLEC4D CLEC4E CLEC6A CLEC7A CLEC9A CLNK CLSTN3 CMKLR1 CMTM4 CNBD1 CNKSR1 CNR2 COL5A1 COQ3 COTL1 CR1 CR1L CREB3L4 CSF1 CSF1R CSF2RA CSF2RB CSF3R CSMD1 CSMD2 CSNK2A1 CTNNB1 CTSS CUL4B CUX1 CXCL10 CXCL11 CXCL13 CXCL9 CXCR3 CXCR5 CXCR6 CYBB CYSLTR1 DAPP1 DDX3X DHCR7 DHDH DHRS11 DIP2C DNAJC5B DNER DNMT3A DOCK10 DOCK3 DOK3 DPYD EBI3 ECT2L EIF1B EMP3 ENPP2 ENTPD3 EP300 EPCAM EPM2AIP1 EPSTI1 EVI2A EXOSC7 FASN FAXC FBXL4 FBXW7 FCER1G FCGR2A FCRL1 FCRL2 FCRL5 FCRLA FGD2 FGFR3 FGL2 FKBP2 FLT3 FN3K FOLR2 FPR1 FPR2 FPR3 FUBP1 GAPDH GAPT GATA3 GBP1 GBP2 GBP4 GCAT GGT7 GIMAP8 GJD3 GLIPR1 GNGT2 GOLGA4 GPBAR1 GPR34 GPR68 GPR82 GPR84 GRIK2 GRK5 GRM4 GRM6 GSTA4 GTF2IRD1 GYPC HACE1 HAPLN3 HAVCR2 HCK HEBP2 HEMK1 HK3 HSD11B1 HTRA4 HVCN1 ICAM1 IDH1 IDO1 IDO2 IFFO1 IFI16 IFI30 IFI35 IFIT3 IFITM1 IGSF6 IGSF8 IHO1 IL10 IL12B IL15 IL15RA IL18BP IL18R1 IL22RA2 IL27 IL2RA IL4I1 IL7 IL9R ING4 INHA INPP5A INSL6 IRF4 IRF6 IRF8 ISG20 ITGA9 ITGAD ITGAX ITM2A JAK2 JAKMIP1 JCHAIN KCNA4 KCNAB2 KEAP1 KLHL6 KLRB1 KLRG1 KYNU LAG3 LAIR1 LAMP3 LAP3 LAT2 LGALS2 LGALS9 LILRA5 LILRB4 LIN28B LPAR2 LPAR5 LPXN LRRC25 LRRFIP2 LST1 LTA LTBR LY86 LY96 LYL1 LYN LYSMD1 LYZ MACROD1 MANBAL MAP3K1 MAPK8IP1 MAPKAPK3 MCOLN2 MCUB MEFV MET MEX3A MFNG MGA MICB MLH1 MLKL MMP25 MNDA MOBP MORC4 MPEG1 MRPL51 MS4A1 MS4A14 MS4A4A MS4A7 MSR1 MTA3 MYOCD MYRIP NCAPD2 NCF2 NCF4 NCOR1 NDUFA10 NECAB3 NF1 NFAM1 NHSL1 NKIRAS2 NLRC4 NME4 NMI NOP2 NRAS OAS2 OASL OBSL1 OLR1 OPTN OSCAR OVOL1 P2RX1 P2RY13 P2RY14 P2RY6 PARP12 PARP14 PARP9 PCDH9 PDCD1LG2 PDE6G PIK3AP1 PIK3CA PIK3R6 PILRA PIM2 PITRM1 PLA2G12A PLA2G2D PLA2G7 PLCG2 PLD4 PLEKHG6 PLEKHO1 PLEKHO2 PNOC PODXL2 POU2AF1 POU2F2 POU3F2 PPME1 PPP1R16B PPP2R1A PRAM1 PRDM1 PRDM13 PRDX2 PRKCB PRKCQ PRPF40B PSMB10 PSMB8 PSMB9 PSME1 PSME2 PTAFR PTCRA PTGER2 PTPN6 RAB33A RAC1 RAC2 RAP1GAP RASGRP4 RASSF4 RCOR2 RGS18 RGS19 RHOA RHOG RLN1 RNASE2 RNASE6 RNF208 RPL14 RPSA RTP4 RUFY4 SACS SAMD3 SAMD9L SAMHD1 SCAF8 SCML4 SCNN1A SECTM1 SERPINB9 SERPING1 SFMBT2 SH2B3 SHANK2 SIGLEC1 SIM1 SIRT4 SLAMF8 SLC15A3 SLC17A8 SLC19A2 SLC22A14 SLC25A18 SLC2A5 SLC31A2 SLC41A3 SLC7A7 SLCO2B1 SMC1A SNX25 SOCS1 SOD2 SOS1 SOX12 SP100 SP110 SPI1 SPIB SRCIN1 SRGN SS18L1 ST8SIA4 STAB1 STAC3 STAP1 STAT1 STAT5A STK10 STK11 STX11 STX7 SYTL3 TAAR1 TAAR2 TAAR5 TAAR6 TAAR8 TAAR9 TAGAP TAP1 TAP2 TAPBP TAPBPL TBL1XR1 TBXAS1 TCL1A TCP11L2 TET2 TFEC TGM4 THEMIS TIFAB TLR1 TLR2 TLR7 TLR8 TM7SF2 TMEM115 TMEM140 TMEM150B TMEM156 TMEM158 TMEM42 TMEM88 TMEM9 TMEM97 TNFAIP3 TNFAIP8 TNFRSF10B TNFRSF13B TNFRSF17 TNFRSF1A TNFRSF1B TNFRSF4 TNFRSF8 TNFRSF9 TNFSF13B TNIP3 TOGARAM2 TOMM20 TP53 TRANK1 TREM2 TRIM21 TRPV2 TYMP TYROBP UBA7 UBD UBE2L6 VAMP1 VAMP5 VCAM1 VHL VNN1 VPS37D VSIG4 VWF WARS1 WBP1 WDFY4 WIPF1 XAF1 XCR1 XIRP1 ZBTB32 ZDHHC14 ZMYND15

Column: 41467_2023_38841_MOESM7_ESM.xlsx-Metascape_Annotation-Gene_Symbol
Caption: and Presentation of endogenous antigen’ and ‘Immune System Processing’ (Fig. 3G and Supplementary Fig. 1**4**)  Supplementary Data 4
Genes (166): ACKR1 ACSBG1 ADGRG1 ADM2 AKR1C3 APOC1 APOL1 ARG2 ATG9B ATP6V1G3 AXDND1 AZIN2 BATF2 BCL2A1 BEX1 BEX2 BEX3 BEX4 BHLHA15 BPIFB1 C14orf180 C3orf80 CASR CCDC83 CCL3 CD276 CD3D CD3E CD3G CD74 CD8A CD8B CD96 CKS1B CLEC6A CREG2 CSF2 CTSS CTXN2 CXCL10 CXCL8 CXCR6 DCSTAMP DNASE1L3 DSCAM EFCAB8 EGR2 EGR3 ELOVL1 EPOP ETV4 FBP2 FOSB FUT7 GBP2 GJB3 GPR68 GPR84 GSTM1 GZMH HAVCR2 HHEX HLA-B HLA-DMA HLA-DMB HLA-DOA HLA-DQB1 HLA-DRB5 HMGA1 HNF1B HOXB8 HS3ST3A1 IDO2 IFI16 IFNG IL18BP IL1RN INAVA INPP5J IRGC IRGM ITGAX ITIH1 IVL IZUMO1R KCNC3 KCNJ10 KCNK1 KLK13 KLRC1 KRT18 KRT23 KRT8 LAD1 LAG3 LHPP LY6H LYZ MC5R MLANA MYC MYH13 NCOR2 NFKBID NIPAL1 NRGN NRN1 OVOL1 P2RY12 PALM3 PDCD1 PDCD1LG2 PENK PGLYRP2 PHGDH PLA2G4C PLA2G7 PLEKHS1 PODNL1 PROKR1 PSRC1 PTPRN2 RDH5 RGS16 RGS8 RHBDL2 RNF19B ROS1 SCGB3A1 SECTM1 SERPINA10 SERTAD4 SH3BGRL2 SH3BP1 SIRPB1 SLAMF8 SLC6A20 SLC7A5 SMIM33 SOCS1 SOWAHB SOX12 SPRR1A SPRY2 ST8SIA6 STK39 SULT2B1 TCEAL9 THY1 TIFA TIGIT TLR4 TNF TNFAIP2 TNFRSF10B TNFSF11 TNFSF4 TNFSF9 TNIP3 TOX TRIB3 UBASH3A WNK4 WNT10A YPEL4 ZC3H12D
